Paper: PMC10911966
Gene lists read by software from the paper's tables and supplementary files (Rummagene). Names were converted to human gene symbols, whatever the organism studied; row order is not kept.

Column: v319.xml-Table_1-Gene
Genes (5): CAT, SOD1, SOD3, SOD2, GAPDH
